Gene lists read by software from the paper's tables and supplementary files (Rummagene). Names were converted to human gene symbols, whatever the organism studied; row order is not kept.

Genes (513): CLDND1, SCARB2, TMEM70, ASPN, HSPA13, ZBTB21, C1GALT1, MNS1, GPAT3, JKAMP, ITGBL1, FAM13C, SMIM18, BAG2, OSBPL3, MTERF3, PPIL4, PJA2, PCSK1, NMD3, CCDC39, ZNF14, LMBRD2, SMNDC1, MED21, SLC38A1, KIF3A, FANCM, GKAP1, ZBTB33, YOD1, ABCA8, CGGBP1, TMEM106B, KLHL28, EGR2, SLC38A2, LRRC40, HHIP, NUDCD2, EPHA7, SLC7A9, UBA6, RASGRP3, PFDN4, DNAJC10, LRRTM3, XIAP, NBN, NAP1L3, BEND4, PABPC5, SLC16A1, TRIM23, FAM169A, BLZF1, JRKL, GFPT1, SNX16, ENPP4, TRMT9B, FAM199X, ANKRD29, MDFIC, SPRED1, CCDC186, CNEP1R1, LRRN3, ELAVL2, BMP2, DNAJB14, DGKH, BRIX1, UGT8, TRIB1, AP5M1, GPR19, FAM91A1, ITGA2, VPS50, GABRA4, AKAP7, ASTE1, NKX3-1, RNF111, BBS7, PCDH20, KITLG, UHMK1, ZNF804B, AP1S2, SPOCK3, TRIM36, MSANTD4, CHRM2, NXPE3, DNASE1L2, CCDC152, ZNF264, CTXN3, CDC37L1, DRD5, RETREG1, FAM227B, PEG3, GLCCI1, LGI1, RORB, ZNF654, GDPD1, PLP1, INTS8, THAP1, SLC4A10, NAA15, TMEM144, IKZF5, CENPQ, GUCY1A2, DNAJB4, PCLO, PMS1, HTR2C, GLCE, ZDHHC21, ZNF852, NETO1, VASH2, SFRP2, STRN, SYT14, CAPS2, TRHDE, SLAIN1, DNM3, PDP1, MIER3, IL1RAPL2, ARL15, ALG2, ZBTB38, UBE2D1, LEMD3, TBPL1, FGFR1OP2, MINDY2, UBASH3B, GNPNAT1, NPY5R, EED, AMIGO2, ELOVL6, CRISPLD1, USP37, THAP10, DLL4, GPN3, SLC24A2, MRPS30, CADPS2, VGLL2, TMX3, BBS10, ZBTB41, SENP7, LYSMD3, SYT4, ANLN, ZNF697, TUBD1, KLHL9, DCLK1, OSBPL8, MTERF1, CDH10, MTMR2, MEST, SLC25A32, DUSP1, TTC39B, NAB1, KRT222, ZC2HC1A, NOL11, PLEKHA3, PPIG, FLRT3, PRRG1, AMER2, RANBP6, DKK1, ACER2, RASA1, HSPH1, PLCXD3, ST6GALNAC3, STX7, TMEM33, APLNR, WNT16, COPS2, SCOC, CCP110, POSTN, RICTOR, B3GALT2, ARMC1, TSLIG3A, TNFAIP6, ATAD5, ACTR6, RRM2B, KATNBL1, PEX3, PLOD2, PRMT9, ATG4C, EPHA5, ANGPT1, GPATCH2, RGS7BP, ZNF800, LIPA, CLCA2, TENM1, SLITRK4, ABRACL, RSRP1, LRRC8B, TMED5, ANKRD46, SULF1, SNAPC1, ST8SIA1, PIP4P2, LACC1, SHC4, KCNA1, ANKRD37, ZNF483, NXPH2, KIAA0825, ATP6V1A, GJD2, KLF10, RNF128, POLK, GNAI1, CLK4, GPR63, HSPA4L, CASD1, GPRIN3, ZFC3H1, USPL1, PLCXD2, BDNF, AURKA, YIPF4, OMA1, ABHD13, HSD11B1, TWIST1, PREPL, RAB27B, KRR1, IFT81, GTF2H2, RYBP, G3BP2, PIK3CA, LRATD2, BCAT1, ZNF12, ZBED8L, DYNLT3, SLC17A6, N4BP2, KBTBD3, PRKACB, P4HA1, SPART, MKX, CCN1, TMEFF1, MON2, MCF2, NPAS4, SOCS5, FGF10, SCAND3, NECAB1, HTR2A, SMARCAD1, CEP76, MOSPD2, ERBB3, RSPO3, NR4A2, MAP9, FXR1, RASA2, UBR3, MFAP3L, RND3, DSEL, NME7, CHML, NCEH1, FPGT, KCTD4, CLDN11, ABCA5, EYA4, RAB23, ZBTB26, ATL2, CEBPZ, KIN, ZNF184, MEX3C, THAP2, ZNF347, PEX2, FILIP1L, ZBED8, SCAMP1, CCDC82, PIGF, TTBK2, DNAJC28, GOLT1B, ZDHHC20, UBLCP1, GPR22, BMI1, STAMBPL1, XPO1, OXR1, MBNL2, CDH19, NIPSNAP3B, PEX11A, TMEM64, ZNRF2, PGAP1, ZRANB2, PCDH18, RUFY3, UFM1, ZNF660, BET1, LNPK, CHIC1, MBTPS2, EDIL3, TIPARP, SLF2, NMBR, CA2, TOGARAM1, ZDHHC2, CLDN12, PPM1K, TCEANC, TAF5, ANKRD26, RNF6, DSG2, SLC14A1, HYCC2, CAND1, SLC45A3, OTUD3, GTPBP8, INSIG2, TMEM200A, PHLDB2, TMF1, RNGTT, CADM2, MSH2, TACR3, MTMR6, TUBE1, ESRRG, TRMT10A, TSPAN2, SLC39A10, ETV1, CEPT1, CPOX, MMAA, TFAM, EIF5A2, EXOC5, ZDBF2, IL33, OLFM3, RMI1, ANKRD34B, ZFP37, PHF6, RAB33B, ERMN, NR1D2, PTAR1, NYAP2, MANEA, NANP, GABRA1, TTLL7, GDAP2, PPP1R15B, MOSPD1, SLC35G2, RSBN1, SLC12A2, THAP5, FBXO33, LONRF1, LTN1, CALCB, LIX1, AP3M1, KLHL14, GSG1L2, ARL5B, FRRS1L, MMP16, MIGA1, LYPLAL1, GLIPR1, CLMP, CTXN2, NRIP3, SLC25A40, KCNA3, OTUD6B, CEP170, RXFP1, MATCAP2, HCN1, ZBTB11, PLEKHA8, SNRNP48, SOSTDC1, POPDC3, ELOVL4, ZNF597, ZMYM1, CARNMT1, SEMA3A, SLF1, SLC60A2, KPNA5, AEBP2, RIF1, AMD1, ST18, RPAP3, TSSK2, APOLD1, SPP1, CUL5, SNX10, RBM12B, GLRB, TAF1A, PHYHIPL, LIFR, SHISA2, TMED7, VPS13C, MICU3, CACNB4, SLC25A46, NAP1L2, SOWAHC, TMEM229A, EEA1, NR3C1, PPIP5K2, RNF19A, HCFC2, METTL4, MGAT4C, KDM5A, TRIM59, PROKR2, SNX6, ETNK1, PLD5, ELAVL4, GAB1, ETV5, CENPC, BRI3BP, FZD3, ABHD17B, ZYG11B, LNPEP, CSNK1G3, HS3ST5, OSTN, CA12, PYGO1, TBC1D8B, PANK1, EIF4E, GABRG2, PLCH1, GPR52
Column: ACER-44-470-s001.xlsx-Upreg_in_Ethanol-Unnamed_0
Caption: differential expression calculations for the controls and the EtOH drinkers are included in Table **S1**  Table S1. Summary of Gene Expression Data  Click here for additional data file

Genes (512): SLC12A7, MX2, SPI1, SPON2, JCHAIN, LTBP4, THBD, ACVRL1, UCP2, SLC15A3, C1QTNF1, SHKBP1, PTPRC, FMNL3, SIGLEC1, HCLS1, GCGR, STAB1, HYAL1, SYNPO2L, SBSN, CD93, ARHGAP4, ZNF296, GLI1, CENPT, CSF2RB, CFAP100, DOLK, PTAFR, ARHGAP27, OSGIN1, KIAA0040, MYD88, IFITM1, STING1, EVI2B, TAGLN, ZNF467, CDH22, GGN, PPP1R10, AIM2, OXER1, GZMM, ASF1B, CFD, DISP3, CA4, REC8, HHIPL1, FCGBP, VMO1, SOX18, MFNG, DYSF, PRDM12, TRIOBP, CTSW, SLC19A3, NAIP, NPFF, LSP1, C3, ELANE, PLVAP, NRROS, TM4SF18, BGLAP, FCGR2B, POU2F2, CRACR2B, GSDMD, CFP, TMEM88, IL16, COL23A1, TCF15, ITPR3, HTR6, RPL26, CARMIL3, NIBAN2, CEBPD, SLC16A3, GPSM3, PTPRCAP, PRX, FERMT3, PLAC9, ZG16B, CIART, CUX2, SHISA8, IFI30, ENO3, SERPINA1, CXCL12, CD3E, ITGA7, ASPHD1, MFSD2A, NHSL3, PTPN6, LGALS3BP, TGFB1I1, SOCS3, TCIRG1, EME2, FES, IGSF6, BCAM, CIC, NFAM1, SH2B2, PRRT4, PNMT, USP43, STAC3, SMIM22, NECTIN2, HRCT1, CCNP, SH3BP2, DENND3, CSF3R, CRISPLD2, SP140L, IL17RA, AKNA, LYN, P2RY13, PLB1, VAV1, FGR, ACAP1, POLM, CD74, SYNGR4, ARPC1B, AZU1, DOCK8, NOS3, ROBO4, FXYD5, AGRN, CDH4, GRIN2C, TAGLN2, NINJ1, CLDND2, SLCO2B1, PSMB9, BHLHA15, ATP2A3, ELK3, TSSK3, FLT3LG, GSG1L, PTGIS, ICAM3, CH25H, ZSCAN1, PLCD3, CLEC12A, KCNK13, SEMA3G, TGFBI, BEGAIN, TONSL, TMEM106A, EFCC1, LAT2, ANKRD33, STXBP2, LIMS2, TP53I11, PSTPIP1, MEFV, IRF1, CD244, LMOD1, LY6G5C, TREX1, ARHGAP25, S100A14, GNLY, CD4, SLC11A1, DHRSX, GALR3, TMEM80, CBX2, NFATC1, NOD1, TNFRSF1B, CNN2, ABI3, JAK3, MLXIPL, CCR10, FRAT1, SOX17, HLX, FAM180B, FOXO6, FPR1, CLPS, THPO, AVIL, CLEC3B, ZNF101, SNAI3, INAFM1, NCF2, TSPAN32, ITGA11, MYL7, BAHCC1, BACE2, RAC2, ITGAL, ODAD4, SEMA6B, PTP4A3, DEF6, SASH3, PRSS21, ZFPM1, CASP8, DOCK2, GIMAP6, SEMA3F, OTOF, KCNQ1, PSMB8, PLAC8, TBXAS1, CD5, UTF1, ITGB2, EMP3, A4GALT, C5AR1, PRR5, SLC16A8, ORAI1, LRRC56, TGFB1, PLEKHG5, ARHGEF15, PTGES, ITGAM, CD34, SOX7, WAS, APOE, FOLR2, MYH11, CD247, ACKR1, FCER1G, DENND1C, SLC7A7, PBX4, CD48, NAPRT, TNFRSF14, DBP, TSPOAP1, SIGIRR, ADCY4, CCL3, COL1A1, TMEM204, AGER, CCDC80, EGFL8, SLC2A4RG, PRAM1, CAPG, TNF, ADAM8, KLK5, GMIP, RASAL1, IDO1, MMP9, FGD3, CAMP, FLNA, SYK, EXD3, F12, DES, SHANK3, CSF1R, SIRPB2, ARHGDIB, GZMB, TLR2, TUBB6, JAG2, PRKD2, ELMO3, HAMP, GIMAP1, SELPLG, USHBP1, CYTH4, MNDA, CBX6, COL18A1, RAB11FIP1, LST1, DDX11, LTK, CCL5, TNFRSF6B, GDF1, WFIKKN1, BCL2A1, PIK3R5, IRF8, ARHGAP30, TINAGL1, PGGHG, TBX1, SLC29A4, NBEAL2, LGALS9, SLC37A2, TRIM63, PRDM16, SH3TC1, RIN1, STK10, FCGRT, BIN2, EEF2, PALM, ALPL, BCL3, MEGF6, NPEPL1, USP2, EIF4E1B, SH2D3C, CHRDL2, MYL9, PLXND1, EPHB4, EMILIN2, ADGRE5, CTRL, HK3, SIGLEC11, PLEKHG2, SIGLEC14, FYB1, CD37, DDN, GP1BB, NEURL1B, TES, CD177, MMP25, APOBR, NFATC4, S100A8, TPM2, ADGRE1, LCN15, RCVRN, ZNF628, PSD4, SLC38A5, TERT, SBNO2, ZDHHC12, PADI4, BATF, FBLN2, LIMD2, IL1R1, HCK, FBXL16, FAM110D, ADAM33, ITGA5, CHRNA2, ADGRG1, RASA4B, SP110, GNA15, KRT80, SEPTIN1, ANKRD63, SLC13A5, TYMP, LSR, NCF4, GMFG, UNC93B1, S100A11, CD164L2, CMTM7, LBHD1, CD163, TBX10, SULT2B1, NOXA1, SYCE3, MXD3, AGTRAP, BGN, CRLF1, NANOS3, CD248, PNPLA7, AP5S1, ECSCR, PDZD4, B4GALT2, WNT7B, FCN1, TEX22, HES4, B4GALT1, CD52, CABLES1, RASIP1, WDR62, SMAD6, SEMA4A, NCF1, CLIC6, ZMYND15, VASN, KCNN1, FGF22, CCNJL, RASAL3, TYROBP, CACNB3, RGMA, RGR, HELZ2, SPATA19, PRR36, COL6A2, LCP2, TNFRSF10A, TCN2, MAN2B1, ENG, TBC1D10C, GYPC, ROM1, ARHGAP45, PARVG, VWCE, CCDC166, KCNH4, IL2RG, FAM229A, ARHGAP33, S100A9, BIRC7, HSPA12B, ALOX5AP, RINL, SMAGP, KY, NLRC5, CABP5, IFI27, IL10RA, TFAP2E, NCKAP1L, PYCARD, ABCD1, CEP131, SLA, PLCB2, NPAS1, PKN3, LTC4S, SPMAP2, TBX2, FHL3, FGF18, FOXM1, REEP4, PEAR1, CA7, SP7, PRR7, IL6R, MEOX1, NSMF, RCSD1, TIE1, NR1I3, RFLNB, TNFRSF12A, ADIRF, TAS1R3, FAM53A, CTSS, C1QC, MFGE8
Column: ACER-44-470-s001.xlsx-Downreg_in_Ethanol-Unnamed_0
Caption: differential expression calculations for the controls and the EtOH drinkers are included in Table **S1**  Table S1. Summary of Gene Expression Data  Click here for additional data file

Genes (33): JMJD6, C1QTNF2, ZNF784, DLX5, ANKRD55, TRIM32, CAMK1G, PDCD7, STK4, KCNS1, DTX2, LRRTM1, CRH, ITPRIPL1, RBM4, RHBDL3, ZNF473, SPRED3, ZNF398, ZSWIM4, ZNF19, INTS13, TOMM34, PRUNE1, PRR15, RTP1, FKBP4, NAB2, CALHM2, CCDC184, INKA2, FAM43B, NEFH
Column: ACER-44-470-s001.xlsx-Upreg_in_Controls-Unnamed_0
Caption: differential expression calculations for the controls and the EtOH drinkers are included in Table **S1**  Table S1. Summary of Gene Expression Data  Click here for additional data file

Genes (25): NFKBIA, CPT2, MEX3B, KLF11, SLC39A8, SUCLG2, TFRC, RPE65, RGS10, UBXN10, WIF1, ACBD7, C1GALT1C1L, IFI44, ALDH1A1, TMEM100, RAPGEF4, IL18, ETNPPL, PON2, ZNF662, GPR34, CXCL16, PDK4, TESK2
Column: ACER-44-470-s001.xlsx-Downreg_in_Controls-Unnamed_0
Caption: differential expression calculations for the controls and the EtOH drinkers are included in Table **S1**  Table S1. Summary of Gene Expression Data  Click here for additional data file

Genes (149): NIBAN2, SH3BP2, B4GALT2, ENO3, CTSW, PNMT, PRR7, EPHB4, ITPR3, HTR6, SPI1, CIC, MLXIPL, FHL3, PNPLA7, SPON2, VASN, PLEKHG5, DEF6, IFI30, SLC12A7, SH2B2, FLNA, TGFB1I1, ENG, FCGBP, LST1, BEGAIN, EXD3, SULT2B1, TYROBP, LSP1, NLRC5, ELMO3, NHSL3, SLC11A1, TCN2, TSPAN32, ABCD1, CA4, RASIP1, PRDM12, SHKBP1, TINAGL1, SLC2A4RG, CA7, NFAM1, PRR5, DBP, COL1A1, TNFRSF6B, TBX1, AZU1, PRDM16, TBC1D10C, FGR, SH2D3C, GP1BB, CD177, CD248, SBSN, FAM53A, APOBR, BHLHA15, AVIL, LRRC56, RAC2, WNT7B, RASAL1, GCGR, ARHGEF15, THBD, ACVRL1, TGFBI, HES4, SIGIRR, MEGF6, TGFB1, TMEM80, SOX7, MEFV, SELPLG, GLI1, COL18A1, SBNO2, DENND1C, GNA15, SNAI3, C1QC, COL6A2, FXYD5, SIGLEC11, DHRSX, CXCL12, BIRC7, ATP2A3, ITGA11, SLC16A3, PTGIS, PSTPIP1, FERMT3, MYL9, KRT80, JAG2, PLCD3, PRKD2, ZG16B, ZNF467, KCNN1, TPM2, PLXND1, BCL3, CNN2, CRLF1, LAT2, ROM1, EGFL8, TERT, KCNQ1, HHIPL1, ITGB2, LTK, LTC4S, SERPINA1, LIMS2, TMEM88, ADCY4, ICAM3, NPEPL1, ARHGAP27, GSDMD, GGN, STAB1, LCN15, FES, TNFRSF14, PTPRCAP, TSPOAP1, ASPHD1, FBLN2, FBXL16, OTOF, ACAP1, UNC93B1, PRX, TCIRG1, PSD4, SLC29A4, SPMAP2
Column: ACER-44-470-s004.xlsx-Group_1_-_149_genes-149_genes
Caption: enriched (q < 0.05) TF binding sites, including gene lists, is found in Table **S4**  Table S4. Transcription Factors Associated with Alcohol affected Genes  Click here for additional data file

Genes (192): ARHGAP4, NECTIN2, SP140L, TAGLN2, SLC37A2, F12, ADAM33, EEF2, DDN, SLCO2B1, TREX1, CD244, HRCT1, SYK, CLEC3B, NANOS3, CASP8, GDF1, PLEKHG2, STXBP2, STING1, PLAC8, S100A9, TIE1, IL16, LIMD2, CCR10, CENPT, RCVRN, CAMP, PRAM1, CDH22, NINJ1, NCF1, FCGRT, KLK5, GALR3, USHBP1, PTPN6, NEURL1B, ALPL, FCN1, AGER, PALM, EIF4E1B, SLA, NOS3, ARHGAP33, CFP, FLT3LG, FCER1G, CTSS, ROBO4, RASAL3, SOX18, SP7, EMP3, AGRN, S100A8, UTF1, RINL, FCGR2B, MMP25, AKNA, BCAM, NOXA1, ELK3, VWCE, TONSL, PTAFR, TBXAS1, GRIN2C, CRISPLD2, C3, CLPS, NCKAP1L, IRF1, DOCK8, RGR, VMO1, ZFPM1, RIN1, DYSF, NBEAL2, PEAR1, STAC3, TRIOBP, NPAS1, JAK3, CTRL, CFD, CD164L2, SEMA4A, HYAL1, IGSF6, MX2, DDX11, TP53I11, ODAD4, TMEM204, CCNJL, TM4SF18, ARHGAP30, CD4, MEOX1, NCF4, PIK3R5, SMAD6, NFATC4, PDZD4, PRRT4, CHRNA2, APOE, HCK, AGTRAP, PARVG, KCNK13, GMFG, MYL7, CBX2, SEMA6B, PRSS21, SLC16A8, THPO, DOLK, ADAM8, TRIM63, LGALS9, IDO1, NR1I3, ZDHHC12, BGLAP, MYH11, TYMP, USP2, ITGAM, TUBB6, SLC15A3, IL10RA, DENND3, CABP5, C1QTNF1, MFNG, SLC19A3, BACE2, PGGHG, CSF2RB, UCP2, RGMA, WFIKKN1, BGN, SP110, SEMA3F, MFSD2A, SOCS3, EMILIN2, TBX10, TBX2, PLB1, PLVAP, NFATC1, ITGAL, LTBP4, MMP9, VAV1, ABI3, CD37, MXD3, KY, LSR, CD3E, PTGES, OSGIN1, FAM180B, ARHGAP25, GSG1L, ITGA7, CLDND2, GMIP, IFITM1, TLR2, IL6R, GZMM, C5AR1, TAGLN, PTP4A3, HSPA12B, TNFRSF1B, SLC7A7, WDR62, MYD88, ZSCAN1
Column: ACER-44-470-s004.xlsx-Group_2_-_193_unique_genes-Unique_to_Group_B_193
Caption: enriched (q < 0.05) TF binding sites, including gene lists, is found in Table **S4**  Table S4. Transcription Factors Associated with Alcohol affected Genes  Click here for additional data file

Paper: PMC7018568
